Paper: PMC1249559
Source: Rummagene, which extracts columns of genes from supplementary tables. Genes are given as human symbols even where the study used another organism, and not in the table's order.

Column: 1471-2407-5-124.nxml--Tissue
Caption: according to the International Federation of Gynecology and Obstetrics (FIGO) as indicated in Table **2**  Tissue classification of endometrial (EA) and cervical (CA) carcinomasEA1EA2EA3EA4EA5EA6EA7EA8EA9EA10EA11EA12EA13CA1CA2CA3CA4CA5CA6CA7CA8CA9CA10CA11CA12CA13
Genes (17): CA9, CA13, CACNA1A, CA12, CA6, CA2, CA4, CACNB4, CA10, CA3, CA11, SCN2A, SLC1A3, CA1, CA5A, CA8, CA7
